Paper: PMC9730822
Gene lists read by software from the paper's tables and supplementary files (Rummagene). Names were converted to human gene symbols, whatever the organism studied; row order is not kept.

Column: fonc-12-934249.pdf-6-Target
Genes (5): CTLA4, CD274, ERBB2, VEGFA, KDR
